Source: Rummagene, which extracts columns of genes from supplementary tables. Genes are given as human symbols even where the study used another organism, and not in the table's order.

Genes (16): CADM2 KLF4 GALNT17 AKAP13 MEF2C PPP3CA TENM2 TCF4 PRKCE ACVR2A CDH11 PDE4B ZEB2 FBXW7 SORL1 BTG1
Column: v1.xml-Table_1-HRG

Genes (16): BTG1 ZNF462 MEF2C EMCN CDH11 ARHGAP15 AGBL1 TCF4 SIX3 TENM2 PDE4B ACVR2A FBXW7 AUTS2 CADM2 SORL1
Column: v1.xml-Table_1-Nearest_proteincoding_gene

Paper: PMC7423741
